Gene lists read by software from the paper's tables and supplementary files (Rummagene). Names were converted to human gene symbols, whatever the organism studied; row order is not kept.

Genes (5): AFDN RUSF1 SEPHS2 SMOC2 TBC1D10B
Column: 12863_2015_Article_210.pdf-5-MLLT4

Paper: PMC4453229
